Paper: PMC12499920
Gene lists read by software from the paper's tables and supplementary files (Rummagene). Names were converted to human gene symbols, whatever the organism studied; row order is not kept.

Column: supplementary_table_1_bbaf537.xlsx-melanoma-data
Genes (201): ADAMTS2, NID1, SLC13A3, HYAL2, MFGE8, CNIH3, IFI27, SERPINE2, TIGIT, SFRP1, PLXDC2, RGS5, GDNF, AEBP1, EGFL7, RAB31, POSTN, TYR, PRSS21, CD4, S100A1, CTSK, MS4A6A, NSG1, TIE1, PDK4, TFAP2C, COL1A2, CRYAB, TYROBP, XAGE1B, PLP1, FSTL1, SERPINF1, PHLDB1, HLA-DPA1, CDH5, IL32, FXYD3, VWF, GPR37, MYO10, HEBP1, KIT, PDLIM1, ITGAX, TSFM, PIK3IP1, EGFL8, MYCT1, C1QTNF3, TNS1, CTSW, LZTS1, MAGEC1, TDRD3, RNASE1, ITGB4, NAV2, SOX4, EMP1, IRF8, MARCKS, MAGEA4, ABCA8, APOD, NENF, HLA-DRB5, RAMP2, CLDN5, DCT, CDH19, CNN3, MLPH, SAA1, SNORC, CD68, FGD2, GAB2, NFIB, IL7R, SCIN, QPCT, STAB1, CD8B, CD3E, XAGE1A, STXBP1, APOC2, GNG11, FYB1, ST3GAL4, BCAN, CXCR4, PHGDH, TFPI, CD22, TMSB4X, A2M, FCER1G, LTB, IFI30, TF, AIF1, CST7, TCF7, TUBB4A, ELOVL2, PTK2, CD19, PAEP, CD14, MYC, MCAM, KLRK1, MCOLN3, SNAI2, COL4A1, IGFBP7, TRPM1, SLC45A2, CD2, COL4A2, SERPINA1, SERPINA3, PILRA, ENG, GGH, EDNRB, TGFBI, PDLIM4, LST1, HSPB8, SCD, ARHGDIB, DGKA, CYP27A1, RCN3, HAPLN1, PRF1, KDELR3, CALCRL, PRKCH, STK32A, ASAP1, MS4A1, MMP8, CCL4L2, BCL11B, CSPG4, SPOCK2, GZMK, CCL5, CCL4L1, CD79B, CD8A, PTPRC, NARS2, BCL11A, FN1, HLA-DRB1, GPR143, IL2RB, BANK1, GZMA, ADAM28, CDK4, TFAP2A, NCF1, NKG7, APP, CST3, TERT, FGL2, FRZB, HLA-DPB1, HLA-DQB1, BMX, ALDH1A3, CD163, ECSCR, MIA, HCK, CYBB, S100B, PRAME, MAGEC2, HLA-DQA1, CSF1R, GJC3, RAP1GAP, OCA2, STK17B, AAK1, GPNMB, HLA-DRA, CD79A, MXI1, CD3D, CCL4, APOE

Column: supplementary_table_1_bbaf537.xlsx-68k_pbmc-data
Genes (162): S100A8, HLA-DQA2, MT-CYB, CD63, FTL, CEBPD, ZFP36, EIF1, RPS6, NFKBIA, CD7, RPL23A, CD68, EEF1A1, ACTB, RPS4X, B2M, RPL29, RPL15, MYL6, HLA-DPA1, RPS7, FKBP11, FCER2, HOPX, IL7R, LTB, HLA-B, COTL1, LDHB, AIF1, RPL13A, CYBA, MT-CO3, HLA-DPB1, RPL19, ZFP36L2, S100A4, S100A11, MT-ND1, ITM2C, RPL6, ZNF683, LY86, ARPC1B, PSAP, HCST, FOS, RPLP0, STXBP2, CD79A, RPL3, MT-CO1, HLA-DMB, CD74, RPL18A, MZB1, FGFBP2, HLA-DRB1, CFD, CFP, RPS3, MS4A1, RPS3A, FCER1G, SPI1, TMSB10, RPL8, TYROBP, FCN1, CD37, RPS15, RPS12, PRF1, SEC61B, RPS25, HLA-DQA1, CD79B, ARPC3, SERPINA1, SPON2, RPS2, TYMP, HVCN1, LRRC26, HLA-DQB1, VIM, CLIC3, CXCR4, S100A9, GPX1, GZMK, NPC2, GZMA, RPL32, GZMB, DUSP2, HLA-DMA, NCF1, RPS27A, PTCRA, CD52, NCR3, PYCARD, KLRB1, VPREB3, RPS15A, DUSP1, RPL10, RACK1, PTPRCAP, TCL1A, LILRA4, RPL13, RPL11, RPL26, JUN, HLA-A, S100A6, HLA-C, OAZ1, CD99, ALOX5AP, RPLP1, FTH1, RPS18, GZMH, TMSB4X, LST1, IFITM2, PLD4, MT-ND4, CTSS, SAT1, HLA-DRB5, RPL12, CCL5, IRF7, CD8A, LYZ, IL32, PPP1R14B, RPL14, RPL28, FXYD5, RPSA, RPL18, C12orf75, HLA-DRA, LYAR, FCGR3A, ID2, DERL3, CST7, GNLY, CTSW, SH3BGRL3, NKG7, KLRG1, TPT1, CST3, SERPINF1

Column: supplementary_table_1_bbaf537.xlsx-liver-data
Genes (260): GNLY, HBB, PLG, KRT18, CD160, SERPINF2, MS4A7, ID3, SRGN, CD163, HMGCS1, CFHR1, MYDGF, RPS29, MAT1A, TMSB4X, KRT7, CFH, KRT19, GLRX5, MGST1, CD9, S100A4, MT1F, GATM, CTSW, CCL3, SLPI, LGALS1, TTR, CPS1, OIT3, LYZ, XCL2, FGG, RPL21, CMC1, STAB1, GNG11, MGP, IL2RB, ALAS2, GYPA, FABP1, ALDOB, CD79A, CLEC4G, SNCA, CD247, CCL4, VTN, AGT, COTL1, GZMA, FKBP11, SLC25A39, HPX, IL6ST, CD5L, GPX1, SPINT2, AIF1, HMOX1, KLRB1, CD52, BTG1, GSTA1, TM4SF4, ITM2C, LIPA, CRHBP, APOA5, CCL14, RPSA, RPLP2, CYP2A7, CTSB, CAVIN1, AKR1C1, FXYD2, A2M, BSG, KLRD1, SPINK1, SPCS2, VCAN, CLEC1B, ISG20, SDF2L1, TM4SF1, ELF3, FGFBP2, CSTA, XBP1, C1QB, BLVRB, TAT, TFR2, S100A12, VWF, C1QA, TIMP1, ENG, TIMP3, CD3G, CA1, RPL13A, CTSS, SLC40A1, PPIB, S100A11, KLRC1, DNASE1L3, SH3YL1, SPARC, HLA-DPA1, FGA, YBX3, VIM, HLA-C, CD79B, ATP1B1, BAAT, C3, PRSS23, DERL3, CD74, C1R, CORO1A, S100A6, CCL5, C1QC, ADH1B, KRT8, MNDA, PLAC8, PIM2, CYP2E1, NKG7, HBM, AZGP1, RPS23, SUB1, FCGR3A, SSR3, TSPO, MZB1, HNRNPA1, CYP2C9, CRP, HLA-A, CD24, HSP90B1, AHSP, HLA-DPB1, RPS3, AKR1C4, GZMB, ANG, HBA1, RPL13, LGALS4, CD37, SAT1, SPON2, LTB, CST7, LIFR, HLA-DRA, NCOR2, S100A8, SLC25A37, S100A14, CXCR4, ITIH3, CYBA, JCHAIN, GYPC, AKR1C2, TYROBP, A1BG, ANXA4, CD7, C1S, GZMK, FCER1G, GYPB, CD3D, APOB, RPS19, NPC2, CD3E, TACSTD2, CD2, ATP1A1, SPP1, FCGR2B, CLDN5, RPL18A, INSIG1, HCST, PCK1, C7, HMGCS2, RPS27, HSD17B6, RPL18, HBD, FCN3, HOPX, TNFRSF17, TF, MST1, CP, HLA-DRB1, RNASE1, MT1H, LEAP2, CTSL, CYP3A4, FCN2, MARCO, SEC11C, RPL11, ADH4, CLDN10, PTPRB, LST1, GC, SRPX, MS4A6A, RAMP3, DEFB1, RPL32, ASS1, FCN1, PTGR1, HMBS, S100A9, RPL22L1, ID1, MT1M, RPL39, ZFP36L2, RPS18, HBA2, KLRF1, SULT2A1, FGL1, IFI27, CYP2A6, PRF1, IGFBP7, ADIRF, SLC4A1, IL7R, HSPG2, SCD, IL32, MSMO1
